Source: Rummagene, which extracts columns of genes from supplementary tables. Genes are given as human symbols even where the study used another organism, and not in the table's order.

Genes (602): CTSC, JADE2, MERTK, AP3M1, TAFA5, ST3GAL3, RAB33B, PLXNB3, JHY, OSGIN2, FOSL2, LRRTM2, EPB41L3, ZNF2, SEPTIN10, L1CAM, TMEM273, FMNL2, EMP2, SNN, FKBP1B, PEPD, FDX1, STK11IP, PITPNM2, EXTL1, NLGN3, GOLGA7, RDX, ZNF672, GULP1, RHNO1, PARD6G, TAMALIN, ABLIM2, EXOSC10, PLEKHO1, FEZ2, PLEKHB2, FPGS, HMG20B, ANKRD6, CACNA1D, EEIG1, TBC1D15, EVA1C, SATB1, DBNDD1, CD200, MOCS2, FNTB, ADGRG1, CNP, FIGN, TFAP2E, CHMP4C, ASCC1, SLC22A6, TMED5, SUN2, LEF1, LGI1, TCEAL7, PFKFB3, PRIMA1, LAMA2, MAL, SELENON, TGFBR2, FLRT3, SOX10, RPS6KA3, PDAP1, TTLL7, CHMP4A, DHFR2, ANK3, CARD10, RBM7, HPCAL1, CELSR2, HYAL1, CPT2, GCNT1, GFRA3, METRN, RBMXL1, NFKB1, OTUD7B, GAS2L3, PEBP1, MTARC1, BLOC1S1, SPMIP5, HDAC4, FCGR2C, BIRC2, NAV2, LRRC8D, RFX4, VGLL4, LARGE1, BRSK1, SH3BP5, CERT1, ATP1A1, CHST3, EXD2, DTNA, EDNRB, GRAMD2A, XKR4, DNAJC1, CRYGS, IPO13, POPDC1, BBOX1, DIRAS3, IMMP2L, MYO16, CRADD, SOX13, CELF2, ADD3, LCP1, TMEM229B, GMFB, PHACTR1, GALNT17, LGI4, CASQ2, GET1, TSPAN15, TFAP2A, THTPA, ST3GAL4, PRDM16, ARHGEF26, ATP10B, GRIK2, VPS13D, CA13, ABHD6, SLC15A3, SLC22A17, TULP3, TASP1, LMTK1, CFI, TGFA, KCNJ13, CDK16, VPS26C, SELENOT, ACER3, ANKFY1, RHEB, MPZ, JAM3, TTYH2, CRHBP, PRPSAP1, ACP6, ADAM23, PPP2R3A, PCBP4, HR, MEF2C, NHERF1, ATP23, ABI2, COBL, DLX5, PLPP1, LAMP2, MSTN, FOLH1, ACBD5, ST6GALNAC2, OLFML2A, ARHGEF10, AKR1B1, AK3, BCKDHB, ZFP3, GPR158, PPP1R1C, TMTC2, TEX2, AGPS, RASGEF1A, ZNF428, NDRG4, NDE1, SNX24, CRLF1, GLRX2, TRDMT1, TTL, PLGRKT, TMC6, SHTN1, VPS37B, IRS2, TMPRSS5, NUDT4B, PCDH17, ZNF697, MTIF3, DIP2B, GATM, MATN2, CLASP2, ZNF644, SH3BP2, AQP6, MAF, NUDT3, SLC19A2, FREM2, HKDC1, RASSF4, BTC, EHBP1, TMEM139, PCMT1, NCEH1, ANGPTL7, CNTN4, ABAT, C3AR1, FBXL2, ITPK1, DMAC2L, NR4A1, MBP, PROS1, TXNL4B, RHOJ, SRGAP2, DYNC1I1, RNF38, KDM3A, CTSD, PIK3R1, PDPN, COL11A1, KIAA0232, BMAL1, SKIC8, GNG7, MMP15, TPCN2, PER3, TMEM67, RABEP1, COL9A3, DNAH9, SLAMF9, RBM11, SELENOW, SDC3, SLC44A1, CBFB, HS3ST1, ADORA3, NNT, ROPN1, EPB41L2, PSD2, ART3, ZDHHC2, SLC44A3, CLASP1, SPAG9, SIRT2, SERPINA5, MFSD12, LYZ, ARHGAP15, HSPA6, ABCB4, SUFU, STOX2, NAPEPLD, PRTFDC1, CNIH3, ANXA3, SEMA6A, ADAMTSL1, CTNNAL1, NRIP2, PHYHIP, DGUOK, CADM4, MAOB, NPY5R, ABHD12, EPB41L4A, KCNC4, SLC27A4, AZGP1, SYT11, CLSTN1, TLR1, RAB9A, GPM6B, TMEM107, PMEPA1, SHISA4, PRXL2C, GIT1, CAB39L, AQP11, S100B, NRDE2, SVIL, KCNS3, LARP4, PALS1, COL14A1, MANEA, PCDH1, FURIN, SPTSSA, PTPRS, ZNF536, TBC1D7, TARS3, SLC35D2, QDPR, GPD1L, HLA-DQB1, TMOD2, IMPA1, CC2D1B, MINDY1, SGCB, EAPP, CEACAM1, TPM3, GFAP, HDHD2, LURAP1, BIN1, CNR1, NRCAM, HABP4, ASPA, LYST, GFRA1, PCDH20, TRIM58, TMC7, NRP2, RUBCN, ITPR3, MLLT10, HACL1, RNF128, CFAP410, PTGR3, TMEM71, LRRN1, AKAP7, SOX5, KLRB1, PROSER2, PDP1, STAMBP, GPRASP3, ITPKB, AGA, RNF34, GPR137B, ADAP1, DHH, CHL1, CAPN3, UGT8, ERBB3, FAM20C, LRMDA, RTKN, PRSS12, UBA3, FBXO7, RXRA, DNAJA4, CYP7B1, RNASE1, SPTBN1, RIT1, RPS6KA5, MELTF, SHC4, KHDRBS3, SCCPDH, BBS5, EGR3, MRPL33, MAPRE3, TBXA2R, PLEKHB1, SLC37A2, ELAC1, RDH10, IGSF8, SGSM3, FCRLA, CDON, ST8SIA5, SYN3, PREP, SRBD1, TRIM2, QKI, GAPVD1, GPC1, SERPINA3, ALDH1A1, NEK1, TRUB2, ARL13B, RASGEF1C, EIF2AK4, ROPN1B, GAS7, LRAT, MRO, KIF16B, POU3F2, SEMA3G, PRMT6, CLRN1, COL9A2, BIN3, ZSWIM6, LRIG1, MCHR1, RHOBTB1, SRSF8, TMEM132B, HOXC4, ITGB8, NLGN4X, OAF, ADAMTSL3, PLEKHA4, GAP43, PMP2, KIF13B, ARK2N, FABP7, PCBP1, POU2F3, CDC42SE1, MBL2, FRMD5, SCHIP1, CAMTA1, DAG1, PLOD3, PAX3, POLK, PITHD1, GAREM1, FAM53B, CHUK, CMTM5, PAQR8, WWOX, KLHL26, PLEKHH1, BACE2, SLC35F1, TAB2, FOXN2, CYSTM1, SESN3, CTNND1, AVPI1, PDLIM7, ATP6V0E2, GFRA2, KAT2B, CAPN5, CLMN, KCTD13, RNF13, ZC3H6, S1PR3, TXK, SELENOK, SEMA3B, FLRT1, HSPB2, IFNAR2, TMEM59L, CD99L2, ADPRH, ARHGAP12, INSC, MOSPD2, DEPDC7, MBNL2, ANAPC16, SCARB2, NCK2, ZCCHC17, SPECC1, MIDEAS, DUSP8, SOX2, INPP5F, BEX4, FBXW7, ZNF706, BTD, DNAJB2, ARHGEF12, S100A1, PLAAT3, GASK1B, ADGRG6, POPDC3, MBOAT1, TRPM3, FGF12, RCHY1, HDAC11, KCNMB4, ZNF233, SWI5, TPMT, MYOT, IGSF11, FAM76B, PRMT2, SEC22C, KLK6, DNAJC6, PHF19, ITGB1BP1, FCGR2B, ANKRD28, SUMF2, PBRM1, RNF144B, TAB3, PKNOX2, PPP2R2B, ARHGAP5, RAB20, SPATA6, PRRG4, HSBP1, RNF150, RAP2A, PDLIM4, NTNG1, H1-1, UBXN2A, ME2, MAN2A2, DMTN, GNG2, TKTL1, SNX4, NGFR, GASK1A, ARHGAP26, AGFG1, CBR4, AFAP1L2, EIF2AK3, SORBS1, KRAS, NES, ARID4A, CNPY2, CCDC90B, REC8, ZMYM5, GALNT2, PDZRN3, AP1S2, NTRK3, NUDT4, GJB1, IPO8, RAP1GDS1, CDK18, SRI, AIF1L, RASAL2, ATP6V1B2, WIPF2, ASPHD1, PEX5L, ITGA6, SOX8
Column: emmm0001-0236-SD2.xls-C5-Unnamed_1
Caption: differentially expressed that we, then, subjected to two-way hierarchical tree clustering (Fig 1 and **Table S1**)

Genes (74): RXRA, MPZ, KLK6, AGA, IGSF8, NRCAM, LAMA2, ST3GAL4, KRAS, L1CAM, MAL, GAS7, DNAH9, KCTD13, PMP2, PDLIM7, THTPA, BTD, BACE2, NCK2, FMNL2, SVIL, GPM6B, RHOJ, BIN3, ST6GALNAC2, ARHGAP26, ROPN1B, SRGAP2, NRP2, SORBS1, BIN1, SEMA3B, NTRK3, TKTL1, ABI2, PLXNB3, EPB41L2, GCNT1, BBOX1, SPTBN1, ST3GAL3, S100B, NGFR, MBP, EPB41L3, ARHGEF12, TASP1, FPGS, ST8SIA5, NTNG1, CNTN4, CNP, ABLIM2, NDRG4, CEACAM1, SEMA6A, C3AR1, LURAP1, DMTN, GALNT2, METRN, FEZ2, OSGIN2, ATP1A1, LARGE1, PLPP1, FDX1, HDAC4, GLRX2, SEMA3G, RDX, BRSK1, GAP43
Column: emmm0001-0236-SD2.xls-C5_enriched_ontologies-Supplementary_Table_2_-_Detailed_cluster_and_biological_association_gene_lists_clusters_C1_-_C5
Caption: differentially expressed that we, then, subjected to two-way hierarchical tree clustering (Fig 1 and **Table S1**)

Genes (210): MTIF3, GRAMD2A, FDX1, GAP43, ITGA6, FAM76B, BBS5, PRDM16, HLA-DQB1, FABP7, FLRT1, ITGB8, NGFR, SLC35D2, REC8, FOLH1, PTGR3, HDAC11, SLC15A3, TXK, SEMA6A, DMAC2L, ANKRD6, FGF12, HS3ST1, IFNAR2, NTRK3, LGI1, SOX5, PHLDA3, ITGB1BP1, TCEAL7, SHISA4, MBL2, RASGEF1A, TPM3, OAF, NCK2, GPRASP3, HDHD2, PRRG4, AP1S2, PRXL2C, PFKFB3, ROPN1B, BIN1, S1PR3, PEX5L, EEIG1, GATM, CLMN, LRIG1, COL9A3, CDON, GIT1, SUN2, QKI, MRPL33, PPP2R2B, TAB2, RHOJ, TTYH2, MERTK, AVPI1, CELSR2, DNAH9, NDE1, CAMTA1, CRHBP, PHACTR1, PDLIM4, SHC4, EXTL1, TRPM3, CCDC90B, DTNA, NRCAM, GNG2, RCHY1, SLC22A17, B3GALT2, GULP1, ZNF536, PSD2, TSPAN15, IRS2, ADAP1, KLK6, SESN3, MBNL2, HOXC4, SPTSSA, CHMP4C, CAB39L, PDPN, ANXA3, GAS2L3, CAPN5, NUDT3, GFRA2, RHOG, ATP23, NHERF1, EHBP1, GFRA1, PRTFDC1, ARL13B, NEK1, KHDRBS3, MRO, AQP6, SEPTIN10, L1CAM, ABI2, RNF144B, ADAM23, FLRT3, DYNC1I1, ADGRG6, ST3GAL4, TASP1, SHTN1, THTPA, EPB41L3, SH3BGR, PAQR8, MOSPD2, MAF, RAB20, DLX5, IGSF8, DIP2B, ITPK1, EMP2, TRDMT1, TAFA5, CNR1, AKAP7, GPR137B, ABAT, S100A1, CLRN1, PPP1R1C, KIAA0232, BBOX1, RTKN, NXPE3, LRRN1, ARHGEF12, TMEM132B, METRN, KLHL26, RAP2A, RNF150, TBC1D15, SEMA3B, TMEM229B, GFRA3, MBP, DNAJA4, JADE2, ST3GAL3, PCBP4, KCNS3, AK3, VPS13D, COL9A2, ARHGAP26, ELAC1, KDM3A, TMEM107, RBM11, ATP10B, RAP1A, PARD6G, CFI, LEF1, ATP6V0E2, GASK1B, KCNJ13, SDC3, NUDT4, NPY5R, SH3BP2, KIF13B, CNP, RPS6KA5, FIGN, NAPEPLD, PAX3, FOSL2, SELENOK, ST6GALNAC2, PEBP1, ABCB4, FMNL2, KIF16B, EIF2AK3, LMTK1, GFAP, SNN, OLFML2A, VGLL4, RASSF4, CTNNAL1, PROSER2, MINDY1, MSTN, TMEM139, CLASP2
Column: emmm0001-0236-SD5.xls-C6-Unnamed_1
Caption: differentially expressed that we, then, subjected to two-way hierarchical tree clustering (Fig 1 and **Table S1**)

Genes (53): GAP43, S1PR3, RPS6KA5, ADAM23, ADAP1, CNR1, LGI1, ITGB8, DNAH9, ST3GAL3, FMNL2, NPY5R, NTRK3, EPB41L3, MERTK, PAQR8, ST6GALNAC2, L1CAM, ABI2, PAX3, GFRA3, KIF13B, TASP1, KIF16B, KLK6, ARHGAP26, NRCAM, MBP, NCK2, ADGRG6, SEMA6A, B3GALT2, SEMA3B, CNP, ST3GAL4, LEF1, GIT1, NHERF1, METRN, CELSR2, IGSF8, SUN2, FABP7, MSTN, RHOJ, ITGA6, IFNAR2, CAMTA1, GFRA1, NGFR, GNG2, DLX5, GFRA2
Column: emmm0001-0236-SD5.xls-C6_enriched_ontologies-Supplementary_Table_5_-_Detailed_cluster_and_biological_association_gene_lists_clusters_C6_-_C11
Caption: differentially expressed that we, then, subjected to two-way hierarchical tree clustering (Fig 1 and **Table S1**)

Genes (299): MANEA, JAM3, DNAJC6, IMPA1, AGFG1, BECN1, CCSER2, ASPHD1, PITPNA, BACE2, PDP1, RABEP1, NRDE2, PPP2R3A, SRBD1, NKAPL, PCDH1, CD58, WIPF2, DNAJC1, TMEM59L, ABHD6, TOLLIP, CC2D1B, DIRAS3, ACP6, SIRT2, TMED5, SVIL, CA13, RNF34, BIRC2, RUBCN, SDC3, GOLGA7, RPS6KA3, ZSWIM6, BRSK1, TFAP2E, GMFB, BAIAP2, SNX4, PHF19, KLHL21, CDC42SE1, MFSD12, ANO3, ZDHHC2, ZNF233, TMEM59, IPO13, CD99L2, NTNG1, FURIN, ADK, PRMT2, UGT8, PALS1, FEZ1, GRIK2, FCRLA, CERT1, ZNF644, FBXO7, PITHD1, GPC1, MAPRE3, GNAI2, TULP3, RDX, RAB9A, LRAT, CTSD, TPCN2, SLC22A6, SCHIP1, CRLF1, TFAP2A, JHY, NDEL1, RHOBTB1, AKR1B1, ATG13, SNX24, H1-1, ITPR3, DEPDC7, TRUB2, HR, SGCB, PTPN12, FPGS, TKTL1, ZNF672, SRSF8, FBXL2, KCTD13, CADM4, SYN3, SRI, MCHR1, PDLIM7, HACL1, SLAMF9, KRAS, RCVRN, EXD2, DTNA, ADPRH, TMTC2, NDRG4, SGSM3, BMAL1, KLC1, SLC25A20, RNF128, INPP5F, ABHD12, POLK, UBA3, TGFA, EIF2AK4, SYT11, SLC27A4, SPECC1, MLLT10, TTL, RHEB, PRSS12, NFKB1, BTD, MRPL33, MOCS2, LYST, ZCCHC17, LARP4, CDK18, DMTN, NNT, CRYGS, CNPY2, CD59, TMEM67, POPDC1, CDC37L1, SKIC8, POU3F2, ASCC1, ANKFY1, FRMD5, TMPRSS5, ATP6V1B2, TTLL7, NAV2, CHST3, PLEKHB2, GAPVD1, MNMIP1, PREP, CEACAM1, GALNT2, SCCPDH, POPDC3, IFI6, ADAMTSL1, PDAP1, CRADD, SCARB2, OTUD7B, TMOD2, MICAL3, KCTD10, RHNO1, CACNA1D, KCNC4, NUDT4B, TMC7, PTPRS, RDH10, SERINC1, CLSTN1, SRGAP2, MYO16, CHUK, FKBP1B, PAX3, GCNT1, SELENON, PRPSAP1, AGPS, HSBP1, ARK2N, PKP1, CNIH3, AGA, PEPD, AP3M1, QDPR, DIP2C, CTSC, GPR158, GLRX2, HECTD3, VPS37B, DAG1, LRRC8D, SPAG9, LAMP2, SWI5, UBAP1, CARD10, RASSF1, HPCAL1, HMG20B, NCEH1, MELTF, PITPNM2, MMP15, TPMT, SEC22C, SLITRK6, TXNL4B, FNTB, HABP4, TMC6, PMEPA1, SUMF2, HKDC1, RASAL2, STAMBP, FEZ2, COL11A1, BIN3, SUFU, ZMYM5, ASAP2, CDK16, ST8SIA5, ROPN1, PLXNB3, RIT1, TRIM2, TBXA2R, SLC37A2, EXOSC10, DMAC2L, PCMT1, FAM20C, ATP1A1, STK11IP, CDKN2A, CTNND1, TAB3, RAP1GDS1, ME2, PRMT6, ZNF697, PKNOX2, OSGIN2, SLC19A2, CBFB, PLOD3, CBR4, SOX5, SH3KBP1, ACER3, BCKDHB, GET1, CLASP1, DHH, TRIM58, ECM1, ANKRD28, ZNF428, RBM7, IPO8, NRP2, ZNF2, DGUOK, ACBD5, DUSP8, GJB1, AQP11, BTC, LARGE1, DBNDD1, HPS5, SELENOT, NES, CPT2, PLGRKT, VPS26C, TEX2, COQ10B, TARS3, TBC1D7, ADGRG1, ARHGAP12, PBRM1
Column: emmm0001-0236-SD5.xls-C7-Unnamed_1
Caption: differentially expressed that we, then, subjected to two-way hierarchical tree clustering (Fig 1 and **Table S1**)

Genes (10): LARGE1, FEZ1, ST8SIA5, NRP2, UGT8, FEZ2, ACER3, SERINC1, BRSK1, NTNG1
Column: emmm0001-0236-SD5.xls-C7_enriched_ontologies-Supplementary_Table_5_-_Detailed_cluster_and_biological_association_gene_lists_clusters_C6_-_C11
Caption: differentially expressed that we, then, subjected to two-way hierarchical tree clustering (Fig 1 and **Table S1**)

Genes (219): HSPG2, NICN1, PHYHIP, EAPP, SSUH2, PDGFB, SPMIP5, SOX13, AFAP1L2, ERBB3, PTPRZ1, PLAAT3, MBOAT1, CELF2, BCL2L2, PER3, RXRA, UNC13B, SORBS1, LRMDA, MIDEAS, RAB5B, CDH19, ITPKB, RBMXL1, MVB12B, CYSTM1, ANK2, MIA, JHY, DNALI1, FBLN2, ANK3, KLK8, FBXL3, NLGN4X, LMBRD1, CSRP1, EPM2A, MOAP1, CMTM5, GNG7, SPRYD3, EDNRB, GAS7, EFS, ZC3H6, MAL, DYSF, PCDH20, FXYD3, RCBTB2, COBL, RLIG1, STK40, QTMAN, HSPA6, ALDH1A1, ASPA, EPB41L4A, SH3D19, TGFBR2, TMEM47, GSN, DYNC1LI2, CHMP4A, AKAP7, BHLHE40, ABLIM2, MAF, LURAP1, SOX10, LRRTM2, MB, EPB41L2, CALM1, PCDH17, ADD3, MT1F, RNF38, BEX4, RALBP1, COL14A1, TBC1D10A, STOX2, TMBIM1, ITGB7, FREM2, FBXW7, KRT6B, PLEKHB1, AZGP1, CFAP410, ID4, INSC, KCNAB1, FEZ1, SLC44A1, SH3BGRL, MMP17, UBXN2A, SH3KBP1, ADORA3, CAPN3, GPM6B, TP53INP2, NR4A2, BLOC1S1, BORCS7, HSPA12A, SATB1, ITIH5, SELENOW, SLC35F1, CCDC80, ARRDC4, CHURC1, PLEKHH1, RFX4, AIF1L, GABARAPL2, GABARAP, CREBL2, TAMALIN, EFCAB14, RNF13, ANKRD12, PROS1, ZMYND11, EVA1C, P4HTM, HDAC4, PLEKHA4, ARHGEF10, PLSCR4, FAM53B, FGL2, TEKT3, S100B, ZEB2, CD200, IGSF11, SOX8, PPFIBP1, ARHGAP31, GALNT17, SLC44A3, FAM177A1, WWOX, STARD13, BBOF1, SOX2, GADD45B, PCBP1, YPEL2, HEXIM1, CYP7B1, ACYP2, CTSO, VAMP5, BCL2, PLEKHO1, MBD2, PLCB1, HSPB2, MAN2A2, CRBN, PLPP1, IMMP2L, VAPA, TLR1, KLF13, ZFP3, PMP22, ARID4A, DHFR2, ITGB1BP1, FOXN2, ANGPTL7, PDGFA, BMP8A, CAB39L, PPM1K, CRYAB, PURA, TCEAL3, RAB7B, GPR155, DORIP1, SPATA6, SERPINA5, HEPH, SERPINA3, IFNAR2, DNAL1, TLN2, PDZRN3, RASGEF1C, C10orf90, MAP4, ZNF641, GAREM1, GASK1A, ARHGAP5, ZNF25, DNAJB2, XKR4, SH3BP5, SH3PXD2A, KAT2B, VAMP2, MPZ, FAM50B, GUCA1C, UBC, HYAL1, PMP2, TMEM71, RFTN2
Column: emmm0001-0236-SD5.xls-C8-Unnamed_1
Caption: differentially expressed that we, then, subjected to two-way hierarchical tree clustering (Fig 1 and **Table S1**)

Genes (27): HDAC4, ZEB2, PPFIBP1, PMP22, SOX8, MAL, EFS, S100B, CDH19, HSPG2, NLGN4X, EDNRB, FEZ1, AZGP1, ARHGAP5, COL14A1, ITGB1BP1, GAS7, ITGB7, PTPRZ1, PMP2, GPM6B, KLK8, SORBS1, MPZ, PCDH20, TLN2
Column: emmm0001-0236-SD5.xls-C8_enriched_ontologies-Supplementary_Table_5_-_Detailed_cluster_and_biological_association_gene_lists_clusters_C6_-_C11
Caption: differentially expressed that we, then, subjected to two-way hierarchical tree clustering (Fig 1 and **Table S1**)

Genes (161): TRRAP, TRHDE, SMAD3, PLCG1, SEMA3A, FAM234B, ZFAND1, XK, HOXB13, CENPV, FZD2, DMRT1, ZNF280C, EIF3H, WEE1, NKX3-2, WT1, DUSP9, SKP2, HMX2, RGS17, SIX1, C20orf96, POT1, QPRT, RPRD1B, P2RX5, PABPC1, PMAIP1, CSPP1, MTMR4, NUCKS1, EPHB2, DMRTA2, ADD2, ZIC2, F2R, CYP24A1, GYG2, HMGB2, FOXA2, MDK, EYA4, GLCCI1, TMEM156, ISOC1, POU4F1, PAX6, COCH, KHDRBS1, TCF20, SLC35F3, HHIP, U2SURP, BAIAP2L1, CNTNAP1, LIPG, GALNT7, CPXM1, CABLES1, SOX11, SNCAIP, RBM20, PGAP4, PHF14, TRPA1, NECAB2, PPM1E, HS6ST2, HOXA3, DNER, ZIC1, EEF1AKMT3, EN2, PRDM13, SLC39A11, COL4A5, PIEZO2, LIN28B, CALML4, PDE7A, FOXG1, SHISA2, CACNB2, AMZ2, FOXE1, HOXA13, FOXA1, SSBP4, GNAS, C14orf39, PRSS16, SIN3A, ZNF337, ADGRA3, IP6K2, GLCE, MTERF4, HGF, ARHGAP28, KDM3B, ISL1, MRPL32, UBE3D, KIAA1549, PTP4A3, TRIM37, S100PBP, CCDC88A, PROM1, ISYNA1, TMEFF2, ZCCHC3, MAP2K6, PSIP1, DCHS1, TCEAL2, CMTM7, PTPRD, TADA1, SUN1, PPP4R4, SLC16A9, IGF2BP1, FOXF1, APBA2, COL4A6, HMGA2, LETM2, UTP23, TNNT1, RPS6KB1, CDC42EP4, SLC22A5, CBX2, ADAMTS3, SEMA6B, MSX2, COL13A1, MCOLN3, DNMT3B, GALNT14, TRPC3, ERC2, STMN3, SEC14L1, RNF175, ADGRL1, HOXC13, ZDHHC23, MACROH2A2, EPHB4, FXN, ASTN1, VGLL2, DLG3, DLK1, LDOC1, LAMP3, H2BC5, SEPTIN3
Column: emmm0001-0236-SD5.xls-C9-Unnamed_1
Caption: differentially expressed that we, then, subjected to two-way hierarchical tree clustering (Fig 1 and **Table S1**)

Genes (33): STMN3, CBX2, MACROH2A2, EPHB4, DNER, APBA2, SEMA3A, ADAMTS3, TRRAP, POU4F1, MDK, EPHB2, SEMA6B, F2R, FOXE1, IP6K2, GLCE, EYA4, FOXG1, ZIC1, ERC2, POT1, CDC42EP4, PAX6, HOXC13, COL4A6, HMGA2, ZIC2, SOX11, H2BC5, HMGB2, DMRT1, FZD2
Column: emmm0001-0236-SD5.xls-C9_enriched_ontologies-Supplementary_Table_5_-_Detailed_cluster_and_biological_association_gene_lists_clusters_C6_-_C11
Caption: differentially expressed that we, then, subjected to two-way hierarchical tree clustering (Fig 1 and **Table S1**)

Genes (84): CPE, IL33, CACHD1, TRIB1, KCNJ2, ETS2, FCGRT, TNFAIP2, RORA, ZFPM2, ZNF521, CTTNBP2, SOCS3, ARHGAP6, COLEC12, IER5, SAV1, ACSS2, SLC18B1, SPRY4, ZEB1, HMCN1, IGDCC4, TNNT2, PDE5A, DPYSL2, LRRC8C, FHL1, BPTF, NOG, STAT5B, RCAN2, SHOX2, MXRA5, AQP1, KCNK1, ASAP3, MFAP5, DCLK1, EFEMP1, CHST15, APOD, SORBS2, FCHSD2, RGS16, TBC1D4, RNASET2, CPXM2, FGFR1, NFIA, SMARCD2, RASSF2, FBLN1, CD36, SPRY1, PLPPR4, AOC3, TMTC1, CADPS2, OSR1, MME, CNRIP1, LEPR, CTSK, NFIB, SWAP70, KIT, GNAI1, PODXL, LUM, CASP1, TSKU, SETBP1, MAP3K5, STOM, SLC1A3, ARHGDIB, S100A4, IER2, DAPK1, RIPOR2, ISLR, EGFR, LDB2
Column: emmm0001-0236-SD5.xls-C10-Unnamed_1
Caption: differentially expressed that we, then, subjected to two-way hierarchical tree clustering (Fig 1 and **Table S1**)

Genes (25): ARHGAP6, CD36, FGFR1, RCAN2, DAPK1, COLEC12, IGDCC4, CPXM2, SOCS3, SHOX2, LEPR, HMCN1, MAP3K5, DCLK1, PODXL, STAT5B, SPRY4, NOG, ETS2, ARHGDIB, CASP1, AOC3, SPRY1, ISLR, EGFR
Column: emmm0001-0236-SD5.xls-C10_enriched_ontologies-Supplementary_Table_5_-_Detailed_cluster_and_biological_association_gene_lists_clusters_C6_-_C11
Caption: differentially expressed that we, then, subjected to two-way hierarchical tree clustering (Fig 1 and **Table S1**)

Genes (114): JCAD, USP3, PIAS3, FGD6, TWIST2, GATA6, NOM1, THSD4, TBX3, CDH11, SLC38A1, MYO6, DACT1, ARHGAP22, SEPTIN8, SHROOM3, AMIGO2, TWIST1, PRRX1, FOXP1, ATP9A, HAS2, MEIS2, TPBG, ARHGAP1, P3H2, PTGS2, RYK, ERRFI1, TMEM200A, KCNMA1, FAM167A, ANTXR2, MPZL1, CAPN1, PTPRG, PTGFRN, PDE5A, CHST2, ADM, CD55, RBPJ, SERPINB2, LRP11, TIPARP, SLC16A7, COL6A3, TFPI, BNC2, PCDH18, DOCK10, TRAF3IP2, IRX2, PLAU, RBFOX2, CBLB, DPYSL3, PCOLCE2, FZD7, SMARCD3, PDGFRA, WNT5A, NT5DC1, PCOLCE, STAMBPL1, TLE4, HRH1, PTPRM, ROBO1, PAPSS2, MEIS1, IRX3, MAP3K20, CDH13, IGFBP3, LOXL1, RGS3, LPXN, COL6A1, FERMT1, DNPEP, SLC25A12, UBB, EN1, ZNF618, PBX1, WNT5B, THY1, STEAP1, BASP1, ITGB5, STEAP2, PITX2, TNFRSF21, ATP8B2, SOX9, ARHGAP29, SGCD, HS3ST3A1, FOXD1, COL6A2, FOXK1, PTGES, GFPT2, FBN2, EXT1, LRP4, ADA, PSTPIP2, BNC1, UNC5B, TENM4, MALT1, SEPTIN11
Column: emmm0001-0236-SD5.xls-C11-Unnamed_1
Caption: differentially expressed that we, then, subjected to two-way hierarchical tree clustering (Fig 1 and **Table S1**)

Genes (28): DACT1, WNT5B, ITGB5, TPBG, EXT1, EN1, FZD7, PAPSS2, WNT5A, TLE4, COL6A1, COL6A2, PITX2, TWIST1, ROBO1, LPXN, PCDH18, CDH13, AMIGO2, IGFBP3, COL6A3, TBX3, TWIST2, CDH11, FBN2, FGD6, SOX9, THY1
Column: emmm0001-0236-SD5.xls-C11_enriched_ontologies-Supplementary_Table_5_-_Detailed_cluster_and_biological_association_gene_lists_clusters_C6_-_C11
Caption: differentially expressed that we, then, subjected to two-way hierarchical tree clustering (Fig 1 and **Table S1**)

Genes (1068): CTNND1, SRSF8, HPCAL1, ROPN1B, SRGAP2, DNPEP, DIP2B, MAN2A2, PHYHIP, SKP2, FOXP1, DIP2C, TMEM71, LAMP2, PSD2, PPM1E, EFEMP1, SLC16A7, STAT5B, SKIC8, GYG2, ZDHHC2, PLAAT3, MERTK, MAP3K5, SLC37A2, KRAS, ARHGDIB, PHF14, KLF13, KCTD13, KCNJ2, MBNL2, SERPINA5, SLC39A11, PROSER2, AMIGO2, FOXF1, GFPT2, MRPL33, PER3, RASSF1, CHURC1, FDX1, LETM2, ITPK1, F2R, KLC1, MCOLN3, TPCN2, MBP, PMP22, GASK1B, IER2, GOLGA7, TSKU, SYN3, CASP1, NCEH1, GATM, HKDC1, LRRC8C, H1-1, COL4A6, TXK, PLSCR4, PREP, CHST3, SPATA6, ATP6V0E2, CTSK, VPS26C, CTNNAL1, BMAL1, MAP3K20, CADM4, ADORA3, PPM1K, ARHGAP29, EFCAB14, TBC1D4, FGL2, CDC42EP4, FOLH1, TRIM37, FOXN2, GAREM1, EXD2, CHUK, COL9A3, BNC2, GNG7, RNASET2, HMGA2, VPS13D, TBC1D15, FGD6, GASK1A, MCHR1, RAB9A, RGS17, THY1, INSC, HDHD2, SWAP70, ARHGAP31, HECTD3, GMFB, CPT2, NUDT3, UBAP1, SLC22A6, TCF20, ADA, MICAL3, ADGRL1, VAMP5, QPRT, GALNT7, RDX, NEK1, HEXIM1, TENM4, SEC14L1, ARRDC4, CTTNBP2, OSGIN2, ECM1, SELENOW, ISLR, EIF2AK4, ARK2N, ABLIM2, NXPE3, PPP4R4, KLHL26, ZDHHC23, DEPDC7, TAFA5, SUMF2, FURIN, TEKT3, ANO3, MBL2, TRRAP, PDE5A, ME2, PAQR8, MAPRE3, RBM11, CPXM1, RHOG, HHIP, EEIG1, EHBP1, HYAL1, LRRC8D, PITX2, UTP23, TASP1, FAM167A, TXNL4B, ARHGEF10, WNT5A, CHMP4A, BCKDHB, APBA2, FAM177A1, GNAI1, LGI1, GJB1, TTLL7, ELAC1, FPGS, MTERF4, QDPR, NTRK3, JCAD, KCNMA1, RASSF4, MEIS1, KDM3B, PDLIM4, DMAC2L, TRIB1, FAM234B, TMEM47, EDNRB, CDKN2A, GPR158, DYSF, PCBP1, LOXL1, ASTN1, SUN1, TP53INP2, LRP4, AK3, MLLT10, MAP2K6, TSPAN15, STMN3, RCBTB2, MACROH2A2, NKX3-2, STK11IP, FBXL2, ITPR3, FAM50B, SLC38A1, GAP43, CEACAM1, ATP8B2, FOXE1, ANTXR2, ERC2, TMED5, RNF175, LDB2, FKBP1B, NFIA, CELSR2, GLRX2, SOX13, OSR1, PIAS3, SSBP4, AQP1, ADAMTS3, FAM53B, ZNF536, RUBCN, FOXA1, PITPNA, TFAP2E, GFRA1, DHFR2, SPMIP5, MXRA5, ZFPM2, KIF16B, IGDCC4, S100A4, MTIF3, EXT1, STARD13, PCDH18, UBB, LRAT, RDH10, CA13, SHOX2, GALNT2, CNIH3, SERPINA3, ADGRA3, HABP4, EPB41L4A, RBM7, CACHD1, CYSTM1, FZD7, BPTF, PTGR3, DPYSL2, TLE4, POU4F1, IL33, NECAB2, ST3GAL3, DNAJC6, ANKRD12, CNR1, SUFU, PARD6G, SNN, LEPR, JADE2, ARID4A, HSPB2, ISOC1, HOXC4, WIPF2, CAPN1, RBFOX2, FGF12, TMBIM1, DAG1, IRS2, AMZ2, PRRG4, EPM2A, TAB3, ITGB7, HAS2, TMOD2, TMEM156, EXTL1, PLEKHA4, BRSK1, SOX8, HOXB13, HDAC4, TMC7, HLA-DQB1, PLPPR4, P2RX5, EPHB4, TMEM107, TBXA2R, GSN, KIT, SH3BP5, FCHSD2, GAPVD1, PCDH1, IMMP2L, BCL2, ATP1A1, PRRX1, FABP7, SGSM3, TPBG, NRCAM, VPS37B, PTP4A3, MEIS2, TMEM132B, HS6ST2, STEAP1, TBX3, TLR1, CENPV, SYT11, DNAJB2, TAB2, CD200, B3GALT2, EYA4, DYNC1I1, TLN2, MDK, CPXM2, RCAN2, BASP1, MFAP5, CELF2, ANKRD28, SH3BP2, GABARAPL2, SH3D19, CDC42SE1, SLC44A3, PLOD3, EEF1AKMT3, PSTPIP2, ZNF2, SDC3, EPB41L2, GAS2L3, KIF13B, GLCE, MSTN, FOXD1, HSPG2, ARHGAP12, FREM2, CAPN5, L1CAM, STOM, RNF38, KHDRBS1, ZEB2, MINDY1, SATB1, ARHGAP26, FOXK1, JHY, CD99L2, SMARCD3, CYP7B1, UNC5B, RTKN, LARP4, DLK1, RNF13, SLITRK6, RORA, BBOX1, BTC, NFIB, ROBO1, TMEM229B, ISYNA1, GULP1, ZNF644, PTPRS, RPS6KA5, CACNA1D, KLK6, RAB7B, CDC37L1, MT1F, PROS1, CBFB, TCEAL7, KHDRBS3, DCHS1, FCRLA, CAMTA1, PBRM1, PEX5L, RLIG1, SUN2, GPM6B, ADAM23, SPECC1, GIT1, PTPRG, KCNC4, PODXL, TEX2, HOXC13, ZNF521, BIN1, ST3GAL4, SNX24, SLC16A9, KLHL21, ASAP2, CMTM7, SELENOT, STEAP2, TMPRSS5, WNT5B, LMTK1, ATG13, TARS3, NICN1, PIEZO2, FGFR1, PDE7A, SLC1A3, SIN3A, SCARB2, PRDM13, IPO13, DTNA, LAMP3, TULP3, PCBP4, NAPEPLD, TRHDE, CLASP2, SLC35F1, PRMT6, PRPSAP1, FAM20C, MELTF, ZEB1, GUCA1C, SOX9, ADPRH, GLCCI1, ATP6V1B2, PPP1R1C, ABHD12, SCCPDH, CSRP1, RAP1A, METRN, RALBP1, COL11A1, ATP23, COL9A2, RCHY1, PEBP1, FEZ1, THTPA, DLG3, S100A1, STOX2, S1PR3, PMAIP1, P3H2, GET1, CYP24A1, SH3PXD2A, HS3ST1, PTPRD, CD36, DUSP9, TWIST2, PITPNM2, ADD3, SOX2, EIF3H, RASSF2, CTSD, MOAP1, PMP2, MANEA, ANKFY1, SH3BGRL, PAX3, SGCD, PRMT2, LIN28B, OTUD7B, HOXA3, LEF1, SEMA6B, PHLDA3, CC2D1B, IGSF8, ANKRD6, DMRTA2, REC8, MSX2, CALM1, IP6K2, S100B, CCDC80, PDGFB, UBXN2A, ARL13B, NUDT4, SMARCD2, AOC3, RXRA, TMEM139, QKI, RAP1GDS1, SEMA6A, PCDH17, CRLF1, VGLL4, PALS1, LYST, SIX1, MBOAT1, DMTN, PURA, SLC35F3, TCEAL3, TADA1, DYNC1LI2, FXYD3, NDEL1, ZIC2, ADGRG6, CREBL2, ID4, PTPN12, AKAP7, SOX11, ACP6, U2SURP, PLEKHB1, BHLHE40, ZMYM5, SOX5, FBLN1, OAF, PMEPA1, NGFR, MTMR4, KIAA1549, MPZ, PBX1, BIRC2, HOXA13, PAPSS2, TRIM58, LARGE1, FBN2, ITGB5, KAT2B, PLAU, UGT8, RABEP1, EFS, TNNT2, PRSS16, BAIAP2L1, CFI, FRMD5, HPS5, GNAS, COL6A1, SVIL, CDH13, KCNJ13, MYO6, CHMP4C, PLCB1, CPE, IGSF11, DMRT1, EIF2AK3, PFKFB3, ACER3, TRUB2, CMTM5, CD55, TMEM67, ISL1, AKR1B1, CRHBP, GFAP, ASPHD1, LUM, PRDM16, GPRASP3, TMEM59L, ASPA, TAMALIN, FBXW7, SERINC1, S100PBP, PTGES, DACT1, TRDMT1, LIPG, CCDC88A, IPO8, POPDC3, CACNB2, DNAJA4, CDK18, IFNAR2, CDK16, CLRN1, RASAL2, CDON, TNFRSF21, AVPI1, ABCB4, RIPOR2, ERBB3, NLGN4X, PLEKHH1, ITGA6, RHNO1, BACE2, WEE1, RASGEF1A, CLMN, KDM3A, POLK, ZFP3, RNF150, RFTN2, NRDE2, RBMXL1, PLCG1, STAMBPL1, ZNF618, PTPRZ1, RFX4, TMC6, HS3ST3A1, ZNF25, EN2, FHL1, ZNF280C, OLFML2A, SERPINB2, SEC22C, SLAMF9, ASAP3, CNP, FEZ2, AGFG1, GAS7, RIT1, TGFA, VAPA, DIRAS3, FMNL2, CERT1, SH3KBP1, RNF34, UBC, STAMBP, AP1S2, HDAC11, RNF144B, KCNK1, TMTC2, NAV2, PRSS12, THSD4, SLC25A12, MAL, GNAI2, MRO, MOCS2, PDP1, TTYH2, SGCB, SESN3, MYO16, HSPA6, IGFBP3, HMGB2, GALNT17, BEX4, PPP2R2B, GPR155, INPP5F, C14orf39, ZNF672, ARHGAP22, SPAG9, TRPM3, NPY5R, TPM3, FIGN, DPYSL3, CAPN3, VGLL2, TPMT, CRYAB, EMP2, H2BC5, FBXL3, FOXG1, ROPN1, DORIP1, SMAD3, FAM76B, BAIAP2, ADM, GRIK2, RBPJ, CTSC, CHST2, CD59, LDOC1, HMX2, NR4A2, MMP15, ZCCHC3, ABI2, ADD2, IGF2BP1, DBNDD1, WWOX, DHH, PDGFRA, ALDH1A1, ITPKB, SELENOK, NUCKS1, COL4A5, PKP1, SAV1, ARHGAP28, ADGRG1, SOX10, NES, ACBD5, EPHB2, LRRN1, KIAA0232, TIPARP, ARHGEF12, NCK2, TNFAIP2, FOXA2, SCHIP1, ZNF233, ZC3H6, IRX2, SPRYD3, MPZL1, TKTL1, CTSO, SLC18B1, CFAP410, BBOF1, PDLIM7, HR, PDGFA, CDH19, CARD10, ADAMTSL1, LPXN, DNAJC1, GATA6, ST8SIA5, RGS16, RPS6KB1, ITGB8, CBR4, CABLES1, CADPS2, AQP11, GADD45B, RYK, DNMT3B, AGPS, ARHGAP6, XK, UBA3, TFPI, CRADD, GRAMD2A, CHST15, SPRY1, HRH1, ITIH5, SWI5, PKNOX2, SNCAIP, ABHD6, BECN1, PLPP1, DUSP8, EGFR, KCNS3, POT1, SH3BGR, CBX2, IRX3, DNER, TRPC3, MBD2, NOG, FBXO7, FBLN2, SHC4, CAB39L, NT5DC1, ACYP2, CDH11, PCOLCE, FLRT1, GNG2, FLRT3, PHF19, TCEAL2, SLC22A17, POPDC1, EVA1C, GABARAP, CLSTN1, MAF, BMP8A, RPS6KA3, MALT1, SLC19A2, NDRG4, GPC1, COL6A2, COCH, SIRT2, GCNT1, HMG20B, TRAF3IP2, GALNT14, PABPC1, CALML4, PROM1, VAMP2, SLC22A5, BBS5, UBE3D, WT1, PGAP4, PHACTR1, RHEB, ETS2, PLEKHO1, PRTFDC1, BNC1, C10orf90, IMPA1, LRRTM2, TRIM2, FCGRT, ZFAND1, CNPY2, TFAP2A, PLGRKT, AIF1L, TOLLIP, CCSER2, CLASP1, SHROOM3, SELENON, KCNAB1, TTL, NFKB1, RHOBTB1, TBC1D10A, SPRY4, FNTB, HACL1, PDPN, MNMIP1, AP3M1, PTGS2, PCOLCE2, RAB5B, COL13A1, DNAH9, TGFBR2, CRBN, RAB20, DOCK10, YPEL2, ARHGAP5, ARHGAP1, NHERF1, PTGFRN, GFRA2, ITGB1BP1, DAPK1, SLC25A20, MB, MOSPD2, CSPP1, EN1, SLC15A3, RBM20, C20orf96, PDZRN3, GFRA3, ATP10B, FXN, MRPL32, CRYGS, CNTNAP1, IER5, PLXNB3, UNC13B, COQ10B, CD58, AFAP1L2, BTD, NKAPL, RCVRN, COLEC12, ZSWIM6, COL14A1, HSBP1, TRPA1, SORBS2, TNNT1, APOD, TBC1D7, ZCCHC17, ANXA3, ANK3, DNAL1, DNALI1, PDAP1, SSUH2, TMEM59, EPB41L3, SHISA2, ADAP1, PAX6, SLC35D2, PLEKHB2, SEMA3A, XKR4, SLC44A1, ATP9A, FZD2, ST6GALNAC2, ACSS2, MIA, HMCN1, FERMT1, TMEFF2, PSIP1, EAPP, ZMYND11, TMEM200A, RASGEF1C, LRMDA, LMBRD1, SOCS3, MMP17, TMTC1, SLC27A4, QTMAN, PPP2R3A, AQP6, LRP11, GPR137B, ERRFI1, PEPD, USP3, POU3F2, SORBS1, ZNF641, NNT, ZNF697, LRIG1, HEPH, P4HTM, NDE1, SRBD1, KLK8, SNX4, STK40, CNRIP1, AGA, ABAT, MFSD12, NUDT4B, ADK, JAM3, PPFIBP1, HSPA12A, TWIST1, EXOSC10, CBLB, PTPRM, RNF128, ANGPTL7, PRXL2C, AZGP1, ZIC1, PCDH20, IFI6, DCLK1, MAP4, BCL2L2, SHTN1, MME, ZNF428, BIN3, RAP2A, NTNG1, BLOC1S1, COL6A3, NRP2, DLX5, BORCS7, SRI, SPTSSA, KCTD10, ASCC1, RGS3, NOM1, PCMT1, RPRD1B, MVB12B, DGUOK, COBL, ANK2, LURAP1, ZNF337, RHOJ, MIDEAS, PITHD1, SETBP1, HGF, SHISA4, CCDC90B, KRT6B, SEMA3B, FOSL2
Column: emmm0001-0236-SD4.xls-1_708_culture-tumor_gene_list-Unnamed_1
Caption: differentially expressed that we, then, subjected to two-way hierarchical tree clustering (Fig 1 and **Table S1**)

Genes (80): NPAS2, PLEKHH2, SPATS2, TOP1, PRRX1, SOX9, TBC1D4, LYN, ARHGAP26, SOX10, FOLH1, BTC, ZFYVE16, SEMA3B, CRYAB, TBX3, HHIP, RUNX1, DDAH1, BNC1, LY6E, ASPA, ADA, PLAAT3, NFIB, FOXS1, ITGA6, OPCML, APBA2, STAT1, HRH1, TGFA, SIX1, SLC25A12, SIRPA, EREG, EYA2, ZNF521, PCDH18, ADAP1, CLMP, TRERF1, LYST, SIX2, PEA15, TWIST1, WNT5A, EGF, MYH11, FBLN1, SESN3, MEIS2, PMP22, RAB27A, FOSL2, MIA, SOX11, ACTA2, EYA4, ATP9A, FGFR1, GFRA2, ARHGAP29, WNT5B, ROBO1, DHH, CALD1, PARD3, MAF, TIMP3, HBEGF, APOD, RDX, NGFR, FOXP1, EPHB4, DPYSL3, PPP2R3A, EGFR, EYA1
Column: emmm0001-0236-SD7.xls-QRTconfirm-Unnamed_3; emmm0001-0236-SD7.xls-gene_list-82_of_98_QRT_genes_in_genome
Caption: differentially expressed that we, then, subjected to two-way hierarchical tree clustering (Fig 1 and **Table S1**)

Genes (100): RDX, MALT1, MEGF9, DDAH1, GNAI1, MIA, SHOX2, MAST4, EYA1, EGFR, AR, EYA2, FGFR1, RAB27A, MAF, PRRX1, FOXP1, ACTA2, SIRPA, BTC, WNT5B, FBN2, DDR1, ARHGAP29, LY6E, ECM1, FBLN1, ATP9A, EGF, LYN, MECOM, FOSL2, RUNX1, ADAP1, FOLH1, ARHGAP26, GFRA2, TIAM2, TIMP3, CDH19, PEA15, TCN1, SEMA3B, SIX2, SAP18, OPCML, EPHB4, CALD1, PLEKHH2, STAT1, ASPA, KCNS3, MEIS2, TOP1, SLC25A12, FOXD1, MYH11, CRYAB, FOXS1, PTPRG, NPAS2, HLA-F, SOX11, EEF1A1, SOX9, ZFYVE16, APBA2, TRERF1, BNC2, BUB1, PARD3, PCDH18, APOD, DACH1, STARD13, ADAMTS3, CLMP, TWIST1, TBC1D4, FLRT2, TGFBR2, ADA, SIX1, SESN3, CACHD1, PMP22, TBX3, EYA4, HRH1, SIX3, DPYSL3, TPBG, HBEGF, SPATS2, SEMA3C, NGFR, TRIM58, ABLIM3, ITGA6, SOX10
Column: emmm0001-0236-SD11.xls-qrt-pcr_primer_sequences-Supplementary_Table_11_Primer_sequences_for_QRT-PCR
Caption: differentially expressed that we, then, subjected to two-way hierarchical tree clustering (Fig 1 and **Table S1**)

Paper: PMC3378132 (part 2 of 2)
